Paper: PMC12865763
Source: Rummagene, which extracts columns of genes from supplementary tables. Genes are given as human symbols even where the study used another organism, and not in the table's order.

Column: JPEN-50-252.nxml-Table_1-Primer
Genes (5): OTC, ARG2, ASL, ARG1, ASS1
